Paper: PMC7210009
Gene lists read by software from the paper's tables and supplementary files (Rummagene). Names were converted to human gene symbols, whatever the organism studied; row order is not kept.

Column: NIHMS1550335-supplement-1550335_Supp_Tab6.xlsx-Sheet1-Gene_name
Caption: actin cross-linking alpha-actinin, which localizes to contractile stress fibers, among TRIM21’s strongest binding partners (**Supplementary table 6**)
Genes (14): HSP90AB1, ACTN4, H1-3, ACTB, PLEC, LMNA, CCAR2, TRIM21, ACTN1, VIM, HSPD1, VWA8, ACTA2, LMNB1

Column: NIHMS1550335-supplement-1550335_Supp_Tab8.xlsx-Sheet1-SLC2A1
Caption: the regulation of glycolysis in cancer, 63 genes involved in glucose metabolism were selected (**Supplement table 8**)
Genes (62): ENO4, PFKFB4, SLC2A10, SLC16A3, PFKP, FBP2, SLC2A7, ALDOB, SLC16A7, PGAM2, GPI, PDK2, SLC2A12, PFKFB3, SLC2A3, HK2, PFKM, ENO3, LDHC, SLC2A4, PFKL, SLC2A2, PFKFB1, PGK1, TPI1, ENO2, LDHB, PDHX, GAPDHS, ALDOC, G6PC1, PGK2, LDHA, BPGM, PC, TIGAR, PCK2, PKLR, PDK3, PGAM4, HK3, ALDOA, GAPDH, PCK1, PFKFB2, SLC2A9, PDHB, ENO1, GCK, SLC2A14, SLC2A6, PDK1, FBP1, PDHA2, SLC2A11, SLC16A1, PGAM1, SLC2A8, HK1, SLC16A8, PKM, PDHA1

Column: NIHMS1550335-supplement-1550335_Supp_Tab2.xlsx-Supplement_table_2-Gene_names_primary
Caption: harbor proteins with conserved cysteine residues mutated in the RING domain of E3 ligases (**Supplement table 2**)
Genes (118): CBL, RNF6, RNF168, TRIM56, LRSAM1, RNF139, MYCBP2, TRIM26, BFAR, TRIM7, RAD18, MSL2, MDM2, TTC3, CNOT4, BIRC2, TRIM38, DTX3, RNF207, RFFL, TRAF2, RLIM, TRIM23, TRIM39, RNF8, RNF138, RNF13, TRIM68, RAG1, RNF220, RNF152, RNF103, MID2, TOPORS, RNF26, CBLB, SYVN1, BIRC7, DTX1, NEURL1, TRIM41, TRIM25, RNF43, PDZRN3, RCHY1, BRCA1, RNF20, RNF123, RNF133, RNF111, TRIM28, BRAP, ARK2C, RNF41, RFWD3, XIAP, TRIM5, TRIM69, RNF38, TRIML1, MKRN2, TRIM17, PJA2, ZSWIM2, NSMCE1, SH3RF2, DZIP3, RNF135, TRIM63, TRIM27, HLTF, NHLRC1, RNF130, RNF170, MKRN1, RING1, MID1, DTX3L, MIB2, RNF126, RNF40, TRIM13, RNF128, MIB1, DTX2, RNF125, TRIM11, MYLIP, RNF185, CBLC, RNF149, TRAIP, TRIM32, RNF187, RNF34, AMFR, RNF167, TRIM2, TRIM4, RNF114, MKRN3, RNF169, RNF146, SH3RF1, RNF182, RNF11, TRIM21, TRIM62, ZNRF4, TRIM22, RNF5, RNF115, TRIM9, TRIM58, TRIM50, BIRC3, TRIM33, MUL1
